Paper: PMC5517040 (part 18 of 40)
Gene lists read by software from the paper's tables and supplementary files (Rummagene). Names were converted to human gene symbols, whatever the organism studied; row order is not kept.

Column: pcbi.1005633.s010.xlsx-Table_S8-Unnamed_819
Caption: stage IIIB LUAD in TCGA (Table 1), with 10 sDNBs identified by our method (**S8 Table**)  The genes of sDNB of every sample in stage IIIB for LUAD.(XLSX)  Click here for additional data file
Genes (6): CEP43, ADAM19, ATP10B, LCN2, CCNJ, POLM

Column: pcbi.1005633.s010.xlsx-Table_S8-Unnamed_820
Caption: stage IIIB LUAD in TCGA (Table 1), with 10 sDNBs identified by our method (**S8 Table**)  The genes of sDNB of every sample in stage IIIB for LUAD.(XLSX)  Click here for additional data file
Genes (7): LRRC42, CANX, RUFY4, S100A14, SOX30, SPDYE3, AGL

Column: pcbi.1005633.s010.xlsx-Table_S8-Unnamed_821
Caption: stage IIIB LUAD in TCGA (Table 1), with 10 sDNBs identified by our method (**S8 Table**)  The genes of sDNB of every sample in stage IIIB for LUAD.(XLSX)  Click here for additional data file
Genes (6): FBXO5, MYO1E, TEDC2, ITGB4, LYG1, GJB6

Column: pcbi.1005633.s010.xlsx-Table_S8-Unnamed_822
Caption: stage IIIB LUAD in TCGA (Table 1), with 10 sDNBs identified by our method (**S8 Table**)  The genes of sDNB of every sample in stage IIIB for LUAD.(XLSX)  Click here for additional data file
Genes (6): RAD54B, GJB7, NEIL3, PCID2, STK39, BOLA2

Column: pcbi.1005633.s010.xlsx-Table_S8-Unnamed_823
Caption: stage IIIB LUAD in TCGA (Table 1), with 10 sDNBs identified by our method (**S8 Table**)  The genes of sDNB of every sample in stage IIIB for LUAD.(XLSX)  Click here for additional data file
Genes (5): TRAIP, GALNT2, HARS1, F12, PABPC1L

Column: pcbi.1005633.s010.xlsx-Table_S8-Unnamed_824
Caption: stage IIIB LUAD in TCGA (Table 1), with 10 sDNBs identified by our method (**S8 Table**)  The genes of sDNB of every sample in stage IIIB for LUAD.(XLSX)  Click here for additional data file
Genes (7): PHKA1, TOP2A, RAC3, SLC16A9, PARG, PIMREG, TIRAP

Column: pcbi.1005633.s010.xlsx-Table_S8-Unnamed_825
Caption: stage IIIB LUAD in TCGA (Table 1), with 10 sDNBs identified by our method (**S8 Table**)  The genes of sDNB of every sample in stage IIIB for LUAD.(XLSX)  Click here for additional data file
Genes (7): BOLA2, NIPAL1, PRR19, MAGEA3, RPL37, PUSL1, LIN28A

Column: pcbi.1005633.s010.xlsx-Table_S8-Unnamed_826
Caption: stage IIIB LUAD in TCGA (Table 1), with 10 sDNBs identified by our method (**S8 Table**)  The genes of sDNB of every sample in stage IIIB for LUAD.(XLSX)  Click here for additional data file
Genes (6): MRPS34, FAP, TRAPPC14, ACY3, USP28, CSAG1

Column: pcbi.1005633.s010.xlsx-Table_S8-Unnamed_827
Caption: stage IIIB LUAD in TCGA (Table 1), with 10 sDNBs identified by our method (**S8 Table**)  The genes of sDNB of every sample in stage IIIB for LUAD.(XLSX)  Click here for additional data file
Genes (7): PKD1L2, RNF183, SPDYE8, MET, SAPCD2, NFX1, DONSON

Column: pcbi.1005633.s010.xlsx-Table_S8-Unnamed_828
Caption: stage IIIB LUAD in TCGA (Table 1), with 10 sDNBs identified by our method (**S8 Table**)  The genes of sDNB of every sample in stage IIIB for LUAD.(XLSX)  Click here for additional data file
Genes (6): CDC6, EIF6, GSDMC, SAYSD1, PDIA6, KREMEN2

Column: pcbi.1005633.s010.xlsx-Table_S8-Unnamed_829
Caption: stage IIIB LUAD in TCGA (Table 1), with 10 sDNBs identified by our method (**S8 Table**)  The genes of sDNB of every sample in stage IIIB for LUAD.(XLSX)  Click here for additional data file
Genes (7): TNFRSF9, SCRIB, NPAS2, EIF2AK3, NRK, NCAPG, FAM169A

Column: pcbi.1005633.s010.xlsx-Table_S8-Unnamed_830
Caption: stage IIIB LUAD in TCGA (Table 1), with 10 sDNBs identified by our method (**S8 Table**)  The genes of sDNB of every sample in stage IIIB for LUAD.(XLSX)  Click here for additional data file
Genes (7): RAC3, PRR11, DEPDC1B, SPIRE2, SNRPA1, PM20D2, AQP6

Column: pcbi.1005633.s010.xlsx-Table_S8-Unnamed_831
Caption: stage IIIB LUAD in TCGA (Table 1), with 10 sDNBs identified by our method (**S8 Table**)  The genes of sDNB of every sample in stage IIIB for LUAD.(XLSX)  Click here for additional data file
Genes (7): TBC1D16, ZNHIT6, MYH6, IQGAP3, CDK1, MSTO1, KCNE4

Column: pcbi.1005633.s010.xlsx-Table_S8-Unnamed_832
Caption: stage IIIB LUAD in TCGA (Table 1), with 10 sDNBs identified by our method (**S8 Table**)  The genes of sDNB of every sample in stage IIIB for LUAD.(XLSX)  Click here for additional data file
Genes (6): ACTR5, C5AR2, ST14, CDC45, KCNK2, TINAG

Column: pcbi.1005633.s010.xlsx-Table_S8-Unnamed_833
Caption: stage IIIB LUAD in TCGA (Table 1), with 10 sDNBs identified by our method (**S8 Table**)  The genes of sDNB of every sample in stage IIIB for LUAD.(XLSX)  Click here for additional data file
Genes (5): CCDC86, ABCG5, PKMYT1, NOG, TGFA

Column: pcbi.1005633.s010.xlsx-Table_S8-Unnamed_834
Caption: stage IIIB LUAD in TCGA (Table 1), with 10 sDNBs identified by our method (**S8 Table**)  The genes of sDNB of every sample in stage IIIB for LUAD.(XLSX)  Click here for additional data file
Genes (7): SHCBP1, EFTUD2, MDM4, PIAS3, FASTKD4, SIM2, CNTNAP4

Column: pcbi.1005633.s010.xlsx-Table_S8-Unnamed_835
Caption: stage IIIB LUAD in TCGA (Table 1), with 10 sDNBs identified by our method (**S8 Table**)  The genes of sDNB of every sample in stage IIIB for LUAD.(XLSX)  Click here for additional data file
Genes (7): KIF14, HGS, TTK, CHEK2, IARS1, IGF2BP1, DZIP1

Column: pcbi.1005633.s010.xlsx-Table_S8-Unnamed_836
Caption: stage IIIB LUAD in TCGA (Table 1), with 10 sDNBs identified by our method (**S8 Table**)  The genes of sDNB of every sample in stage IIIB for LUAD.(XLSX)  Click here for additional data file
Genes (7): TCN1, SIRT6, NEDD4, B4GALT4, TMEM45B, XKR4, UGDH

Column: pcbi.1005633.s010.xlsx-Table_S8-Unnamed_837
Caption: stage IIIB LUAD in TCGA (Table 1), with 10 sDNBs identified by our method (**S8 Table**)  The genes of sDNB of every sample in stage IIIB for LUAD.(XLSX)  Click here for additional data file
Genes (6): ADAMTS6, WDHD1, HSF2BP, PLD5, SULT4A1, SCG5

Column: pcbi.1005633.s010.xlsx-Table_S8-Unnamed_838
Caption: stage IIIB LUAD in TCGA (Table 1), with 10 sDNBs identified by our method (**S8 Table**)  The genes of sDNB of every sample in stage IIIB for LUAD.(XLSX)  Click here for additional data file
Genes (7): SNRPA, KCNAB3, HOXC13, UBE2C, EIF4EBP1, TDG, LLGL1

Column: pcbi.1005633.s010.xlsx-Table_S8-Unnamed_839
Caption: stage IIIB LUAD in TCGA (Table 1), with 10 sDNBs identified by our method (**S8 Table**)  The genes of sDNB of every sample in stage IIIB for LUAD.(XLSX)  Click here for additional data file
Genes (7): GOLM1, GTPBP4, CA9, FKBP11, MCM6, SPAG5, KRT18

Column: pcbi.1005633.s010.xlsx-Table_S8-Unnamed_840
Caption: stage IIIB LUAD in TCGA (Table 1), with 10 sDNBs identified by our method (**S8 Table**)  The genes of sDNB of every sample in stage IIIB for LUAD.(XLSX)  Click here for additional data file
Genes (7): INTS8, GPI, PDK1, POLQ, RAB26, KIF18B, RNF186

Column: pcbi.1005633.s010.xlsx-Table_S8-Unnamed_841
Caption: stage IIIB LUAD in TCGA (Table 1), with 10 sDNBs identified by our method (**S8 Table**)  The genes of sDNB of every sample in stage IIIB for LUAD.(XLSX)  Click here for additional data file
Genes (7): SIX1, ALYREF, IGF2BP2, HYOU1, USP18, FLAD1, NUP62CL

Column: pcbi.1005633.s010.xlsx-Table_S8-Unnamed_842
Caption: stage IIIB LUAD in TCGA (Table 1), with 10 sDNBs identified by our method (**S8 Table**)  The genes of sDNB of every sample in stage IIIB for LUAD.(XLSX)  Click here for additional data file
Genes (6): CCNA2, CCM2, TNNI3, HNF4G, BHLHA15, BACE2

Column: pcbi.1005633.s010.xlsx-Table_S8-Unnamed_843
Caption: stage IIIB LUAD in TCGA (Table 1), with 10 sDNBs identified by our method (**S8 Table**)  The genes of sDNB of every sample in stage IIIB for LUAD.(XLSX)  Click here for additional data file
Genes (7): JPT1, PRC1, CCT4, AUNIP, CT83, OR13A1, ADAMTS20

Column: pcbi.1005633.s010.xlsx-Table_S8-Unnamed_844
Caption: stage IIIB LUAD in TCGA (Table 1), with 10 sDNBs identified by our method (**S8 Table**)  The genes of sDNB of every sample in stage IIIB for LUAD.(XLSX)  Click here for additional data file
Genes (7): PRKAR2A, UNG, UQCC1, ENTPD2, MRPL37, ZNF146, BRSK1

Column: pcbi.1005633.s010.xlsx-Table_S8-Unnamed_845
Caption: stage IIIB LUAD in TCGA (Table 1), with 10 sDNBs identified by our method (**S8 Table**)  The genes of sDNB of every sample in stage IIIB for LUAD.(XLSX)  Click here for additional data file
Genes (7): TUBB2B, ATP6V1E2, KLK6, CHPF2, DLGAP5, SLC35A2, EXOSC2

Column: pcbi.1005633.s010.xlsx-Table_S8-Unnamed_846
Caption: stage IIIB LUAD in TCGA (Table 1), with 10 sDNBs identified by our method (**S8 Table**)  The genes of sDNB of every sample in stage IIIB for LUAD.(XLSX)  Click here for additional data file
Genes (7): NUP155, NEK2, GGCT, PILRB, PAXBP1, SAPCD2, ZNF311

Column: pcbi.1005633.s010.xlsx-Table_S8-Unnamed_847
Caption: stage IIIB LUAD in TCGA (Table 1), with 10 sDNBs identified by our method (**S8 Table**)  The genes of sDNB of every sample in stage IIIB for LUAD.(XLSX)  Click here for additional data file
Genes (7): SEMA4B, ADAMTSL5, ACY1, B4GALNT4, CRYGN, NOP16, ILF2

Column: pcbi.1005633.s010.xlsx-Table_S8-Unnamed_848
Caption: stage IIIB LUAD in TCGA (Table 1), with 10 sDNBs identified by our method (**S8 Table**)  The genes of sDNB of every sample in stage IIIB for LUAD.(XLSX)  Click here for additional data file
Genes (6): UBE2O, NOP2, NPM3, PTPRH, DEPDC1B, REM2

Column: pcbi.1005633.s010.xlsx-Table_S8-Unnamed_849
Caption: stage IIIB LUAD in TCGA (Table 1), with 10 sDNBs identified by our method (**S8 Table**)  The genes of sDNB of every sample in stage IIIB for LUAD.(XLSX)  Click here for additional data file
Genes (6): CDC6, YWHAZ, TCP1, PBK, ZNF676, RORB

Column: pcbi.1005633.s010.xlsx-Table_S8-Unnamed_850
Caption: stage IIIB LUAD in TCGA (Table 1), with 10 sDNBs identified by our method (**S8 Table**)  The genes of sDNB of every sample in stage IIIB for LUAD.(XLSX)  Click here for additional data file
Genes (7): FTSJ3, GMPPA, HSP90AB1, TMEM184A, DUS1L, HS6ST2, EIF3A

Column: pcbi.1005633.s010.xlsx-Table_S8-Unnamed_851
Caption: stage IIIB LUAD in TCGA (Table 1), with 10 sDNBs identified by our method (**S8 Table**)  The genes of sDNB of every sample in stage IIIB for LUAD.(XLSX)  Click here for additional data file
Genes (7): STX18, KRT8, C11orf24, TMEM254, CENPI, PSMD12, GTSE1

Column: pcbi.1005633.s010.xlsx-Table_S8-Unnamed_852
Caption: stage IIIB LUAD in TCGA (Table 1), with 10 sDNBs identified by our method (**S8 Table**)  The genes of sDNB of every sample in stage IIIB for LUAD.(XLSX)  Click here for additional data file
Genes (7): RBM34, CCNP, ANP32E, CUL7, POLE2, CDKN2A, RUMY2

Column: pcbi.1005633.s010.xlsx-Table_S8-Unnamed_853
Caption: stage IIIB LUAD in TCGA (Table 1), with 10 sDNBs identified by our method (**S8 Table**)  The genes of sDNB of every sample in stage IIIB for LUAD.(XLSX)  Click here for additional data file
Genes (6): CEP72, C9orf40, BOLL, EIF2AK3, YDJC, RHPN1

Column: pcbi.1005633.s010.xlsx-Table_S8-Unnamed_854
Caption: stage IIIB LUAD in TCGA (Table 1), with 10 sDNBs identified by our method (**S8 Table**)  The genes of sDNB of every sample in stage IIIB for LUAD.(XLSX)  Click here for additional data file
Genes (7): AMN, PPM1G, BSPRY, ARX, F2, AQP12B, CENPE

Column: pcbi.1005633.s010.xlsx-Table_S8-Unnamed_855
Caption: stage IIIB LUAD in TCGA (Table 1), with 10 sDNBs identified by our method (**S8 Table**)  The genes of sDNB of every sample in stage IIIB for LUAD.(XLSX)  Click here for additional data file
Genes (7): ERAL1, YKT6, HOXB9, CGA, CP, IFNE, FOXM1

Column: pcbi.1005633.s010.xlsx-Table_S8-Unnamed_856
Caption: stage IIIB LUAD in TCGA (Table 1), with 10 sDNBs identified by our method (**S8 Table**)  The genes of sDNB of every sample in stage IIIB for LUAD.(XLSX)  Click here for additional data file
Genes (7): MMP13, KDELR2, GRHL1, PROX1, PDX1, ASPHD2, ARID3A

Column: pcbi.1005633.s010.xlsx-Table_S8-Unnamed_857
Caption: stage IIIB LUAD in TCGA (Table 1), with 10 sDNBs identified by our method (**S8 Table**)  The genes of sDNB of every sample in stage IIIB for LUAD.(XLSX)  Click here for additional data file
Genes (7): TIA1, GYG2, MANF, RAD54L, TULP3, NEK2, IL31RA

Column: pcbi.1005633.s010.xlsx-Table_S8-Unnamed_858
Caption: stage IIIB LUAD in TCGA (Table 1), with 10 sDNBs identified by our method (**S8 Table**)  The genes of sDNB of every sample in stage IIIB for LUAD.(XLSX)  Click here for additional data file
Genes (7): LRRC42, CDX2, TRIB3, RAD51AP1, ATP2A2, MOGS, SPC25

Column: pcbi.1005633.s010.xlsx-Table_S8-Unnamed_859
Caption: stage IIIB LUAD in TCGA (Table 1), with 10 sDNBs identified by our method (**S8 Table**)  The genes of sDNB of every sample in stage IIIB for LUAD.(XLSX)  Click here for additional data file
Genes (7): POLM, KCNH8, MXD3, ALG10, DCUN1D4, SYT12, NCOA3

Column: pcbi.1005633.s010.xlsx-Table_S8-Unnamed_860
Caption: stage IIIB LUAD in TCGA (Table 1), with 10 sDNBs identified by our method (**S8 Table**)  The genes of sDNB of every sample in stage IIIB for LUAD.(XLSX)  Click here for additional data file
Genes (5): PROM2, NOP56, DACT2, UBE2K, TPX2

Column: pcbi.1005633.s010.xlsx-Table_S8-Unnamed_862
Caption: stage IIIB LUAD in TCGA (Table 1), with 10 sDNBs identified by our method (**S8 Table**)  The genes of sDNB of every sample in stage IIIB for LUAD.(XLSX)  Click here for additional data file
Genes (7): ANAPC1, GRIK2, BASP1, NPW, PRKRIP1, HJURP, LRRIQ4

Column: pcbi.1005633.s010.xlsx-Table_S8-Unnamed_863
Caption: stage IIIB LUAD in TCGA (Table 1), with 10 sDNBs identified by our method (**S8 Table**)  The genes of sDNB of every sample in stage IIIB for LUAD.(XLSX)  Click here for additional data file
Genes (7): COXFA4L3, CNNM1, BHLHA15, GMDS, CDT1, NCAPG2, ATAD2

Column: pcbi.1005633.s010.xlsx-Table_S8-Unnamed_864
Caption: stage IIIB LUAD in TCGA (Table 1), with 10 sDNBs identified by our method (**S8 Table**)  The genes of sDNB of every sample in stage IIIB for LUAD.(XLSX)  Click here for additional data file
Genes (6): PKP1, SPTBN2, SMOX, TYMS, HNRNPD, ZNHIT1

Column: pcbi.1005633.s010.xlsx-Table_S8-Unnamed_865
Caption: stage IIIB LUAD in TCGA (Table 1), with 10 sDNBs identified by our method (**S8 Table**)  The genes of sDNB of every sample in stage IIIB for LUAD.(XLSX)  Click here for additional data file
Genes (7): NEIL3, NAT9, TNFRSF18, SLC25A16, CFB, ATXN10, SLC17A9

Column: pcbi.1005633.s010.xlsx-Table_S8-Unnamed_866
Caption: stage IIIB LUAD in TCGA (Table 1), with 10 sDNBs identified by our method (**S8 Table**)  The genes of sDNB of every sample in stage IIIB for LUAD.(XLSX)  Click here for additional data file
Genes (7): FAAP24, MDK, EPHX3, EIF2AK1, RNASEH2A, SMG8, MUC4

Column: pcbi.1005633.s010.xlsx-Table_S8-Unnamed_867
Caption: stage IIIB LUAD in TCGA (Table 1), with 10 sDNBs identified by our method (**S8 Table**)  The genes of sDNB of every sample in stage IIIB for LUAD.(XLSX)  Click here for additional data file
Genes (7): DDX56, DLX3, STKLD1, ZGRF1, MT1A, TMED4, DNAJC10

Column: pcbi.1005633.s010.xlsx-Table_S8-Unnamed_868
Caption: stage IIIB LUAD in TCGA (Table 1), with 10 sDNBs identified by our method (**S8 Table**)  The genes of sDNB of every sample in stage IIIB for LUAD.(XLSX)  Click here for additional data file
Genes (7): CBLC, PIAS3, KCMF1, RECQL4, SNRPE, CLDN10, MAZ

Column: pcbi.1005633.s010.xlsx-Table_S8-Unnamed_869
Caption: stage IIIB LUAD in TCGA (Table 1), with 10 sDNBs identified by our method (**S8 Table**)  The genes of sDNB of every sample in stage IIIB for LUAD.(XLSX)  Click here for additional data file
Genes (7): EIF2AK2, CCDC160, SGO1, PES1, CENPF, HEATR1, POU4F1

Column: pcbi.1005633.s010.xlsx-Table_S8-Unnamed_870
Caption: stage IIIB LUAD in TCGA (Table 1), with 10 sDNBs identified by our method (**S8 Table**)  The genes of sDNB of every sample in stage IIIB for LUAD.(XLSX)  Click here for additional data file
Genes (7): MEPE, PKP1, HEXIM1, MAGEA2, LYPLA2, SMUG1, NHSL3

Column: pcbi.1005633.s010.xlsx-Table_S8-Unnamed_872
Caption: stage IIIB LUAD in TCGA (Table 1), with 10 sDNBs identified by our method (**S8 Table**)  The genes of sDNB of every sample in stage IIIB for LUAD.(XLSX)  Click here for additional data file
Genes (6): HDLBP, HYLS1, HNF4G, HROB, LRRC66, WFDC3

Column: pcbi.1005633.s010.xlsx-Table_S8-Unnamed_873
Caption: stage IIIB LUAD in TCGA (Table 1), with 10 sDNBs identified by our method (**S8 Table**)  The genes of sDNB of every sample in stage IIIB for LUAD.(XLSX)  Click here for additional data file
Genes (5): B3GALNT2, TBL2, SND1, TICRR, TESMIN

Column: pcbi.1005633.s010.xlsx-Table_S8-Unnamed_874
Caption: stage IIIB LUAD in TCGA (Table 1), with 10 sDNBs identified by our method (**S8 Table**)  The genes of sDNB of every sample in stage IIIB for LUAD.(XLSX)  Click here for additional data file
Genes (6): MAST1, CHEK1, NECTIN4, NDC80, SPCS2, STRIP2

Column: pcbi.1005633.s010.xlsx-Table_S8-Unnamed_875
Caption: stage IIIB LUAD in TCGA (Table 1), with 10 sDNBs identified by our method (**S8 Table**)  The genes of sDNB of every sample in stage IIIB for LUAD.(XLSX)  Click here for additional data file
Genes (6): CTHRC1, AMPD1, SPATS2L, WNK2, PIP5K1A, CKMT1B

Column: pcbi.1005633.s010.xlsx-Table_S8-Unnamed_876
Caption: stage IIIB LUAD in TCGA (Table 1), with 10 sDNBs identified by our method (**S8 Table**)  The genes of sDNB of every sample in stage IIIB for LUAD.(XLSX)  Click here for additional data file
Genes (5): TIMM8A, CDK5R2, COPG1, ECEL1, MELK

Column: pcbi.1005633.s010.xlsx-Table_S8-Unnamed_877
Caption: stage IIIB LUAD in TCGA (Table 1), with 10 sDNBs identified by our method (**S8 Table**)  The genes of sDNB of every sample in stage IIIB for LUAD.(XLSX)  Click here for additional data file
Genes (6): ZAR1L, SLC39A6, RBM28, MB, HOXB13, FERMT1

Column: pcbi.1005633.s010.xlsx-Table_S8-Unnamed_880
Caption: stage IIIB LUAD in TCGA (Table 1), with 10 sDNBs identified by our method (**S8 Table**)  The genes of sDNB of every sample in stage IIIB for LUAD.(XLSX)  Click here for additional data file
Genes (5): KIF15, IKBIP, CCNL2, GSDMB, MCM10

Column: pcbi.1005633.s010.xlsx-Table_S8-Unnamed_881
Caption: stage IIIB LUAD in TCGA (Table 1), with 10 sDNBs identified by our method (**S8 Table**)  The genes of sDNB of every sample in stage IIIB for LUAD.(XLSX)  Click here for additional data file
Genes (5): UGGT1, GPR88, LGSN, BZW2, IFRD2

Column: pcbi.1005633.s010.xlsx-Table_S8-Unnamed_885
Caption: stage IIIB LUAD in TCGA (Table 1), with 10 sDNBs identified by our method (**S8 Table**)  The genes of sDNB of every sample in stage IIIB for LUAD.(XLSX)  Click here for additional data file
Genes (5): AIM2, CMAS, WFDC2, ETV6, PRC1

Column: pcbi.1005633.s010.xlsx-Table_S8-Unnamed_886
Caption: stage IIIB LUAD in TCGA (Table 1), with 10 sDNBs identified by our method (**S8 Table**)  The genes of sDNB of every sample in stage IIIB for LUAD.(XLSX)  Click here for additional data file
Genes (5): SCUBE3, PSMA1, ASF1B, HIBADH, CALR

Column: pcbi.1005633.s010.xlsx-Table_S8-Unnamed_887
Caption: stage IIIB LUAD in TCGA (Table 1), with 10 sDNBs identified by our method (**S8 Table**)  The genes of sDNB of every sample in stage IIIB for LUAD.(XLSX)  Click here for additional data file
Genes (5): MRGPRX3, SLC15A1, ALKAL1, RNF216, NHS

Column: pcbi.1005633.s010.xlsx-Table_S8-Unnamed_889
Caption: stage IIIB LUAD in TCGA (Table 1), with 10 sDNBs identified by our method (**S8 Table**)  The genes of sDNB of every sample in stage IIIB for LUAD.(XLSX)  Click here for additional data file
Genes (5): EOLA2, TSC22D4, SLC25A21, FNDC4, RBFOX1

Column: pcbi.1005633.s010.xlsx-Table_S8-Unnamed_890
Caption: stage IIIB LUAD in TCGA (Table 1), with 10 sDNBs identified by our method (**S8 Table**)  The genes of sDNB of every sample in stage IIIB for LUAD.(XLSX)  Click here for additional data file
Genes (5): AIG1, KCNK12, USH1G, CEP72, NABP2

Column: pcbi.1005633.s010.xlsx-Table_S8-Unnamed_891
Caption: stage IIIB LUAD in TCGA (Table 1), with 10 sDNBs identified by our method (**S8 Table**)  The genes of sDNB of every sample in stage IIIB for LUAD.(XLSX)  Click here for additional data file
Genes (5): BAIAP2L1, PABIR2, LRAT, NEK2, C2CD4A

Column: pcbi.1005633.s010.xlsx-Table_S8-Unnamed_892
Caption: stage IIIB LUAD in TCGA (Table 1), with 10 sDNBs identified by our method (**S8 Table**)  The genes of sDNB of every sample in stage IIIB for LUAD.(XLSX)  Click here for additional data file
Genes (5): SPP1, NR2E1, CPSF1, SALL4, FSTL4

Column: pcbi.1005633.s010.xlsx-Table_S8-Unnamed_893
Caption: stage IIIB LUAD in TCGA (Table 1), with 10 sDNBs identified by our method (**S8 Table**)  The genes of sDNB of every sample in stage IIIB for LUAD.(XLSX)  Click here for additional data file
Genes (5): CHRNB4, ALDH3B2, KLK14, POLM, IARS1

Column: pcbi.1005633.s010.xlsx-Table_S8-Unnamed_895
Caption: stage IIIB LUAD in TCGA (Table 1), with 10 sDNBs identified by our method (**S8 Table**)  The genes of sDNB of every sample in stage IIIB for LUAD.(XLSX)  Click here for additional data file
Genes (5): CKS1B, CCNB1, SUPV3L1, IGSF3, STX1A

Column: pcbi.1005633.s010.xlsx-Table_S8-Unnamed_897
Caption: stage IIIB LUAD in TCGA (Table 1), with 10 sDNBs identified by our method (**S8 Table**)  The genes of sDNB of every sample in stage IIIB for LUAD.(XLSX)  Click here for additional data file
Genes (5): RFX8, MTX2, AURKA, PODXL2, CISD1

Column: pcbi.1005633.s010.xlsx-Table_S8-Unnamed_898
Caption: stage IIIB LUAD in TCGA (Table 1), with 10 sDNBs identified by our method (**S8 Table**)  The genes of sDNB of every sample in stage IIIB for LUAD.(XLSX)  Click here for additional data file
Genes (5): PPIA, COPS6, TMEM260, ANO3, LGSN

Column: pcbi.1005633.s010.xlsx-Table_S8-Unnamed_899
Caption: stage IIIB LUAD in TCGA (Table 1), with 10 sDNBs identified by our method (**S8 Table**)  The genes of sDNB of every sample in stage IIIB for LUAD.(XLSX)  Click here for additional data file
Genes (5): EME1, RAB3B, SETD6, TTF2, PIF1

Column: pcbi.1005633.s010.xlsx-Table_S8-Unnamed_902
Caption: stage IIIB LUAD in TCGA (Table 1), with 10 sDNBs identified by our method (**S8 Table**)  The genes of sDNB of every sample in stage IIIB for LUAD.(XLSX)  Click here for additional data file
Genes (5): LEO1, FOXM1, HSPD1, TONSL, B4GALNT4

Column: pcbi.1005633.s010.xlsx-Table_S8-Unnamed_903
Caption: stage IIIB LUAD in TCGA (Table 1), with 10 sDNBs identified by our method (**S8 Table**)  The genes of sDNB of every sample in stage IIIB for LUAD.(XLSX)  Click here for additional data file
Genes (5): HOXD4, HSF1, CDCP1, SLAMF9, EIF2AK1

Column: pcbi.1005633.s010.xlsx-Table_S8-Unnamed_904
Caption: stage IIIB LUAD in TCGA (Table 1), with 10 sDNBs identified by our method (**S8 Table**)  The genes of sDNB of every sample in stage IIIB for LUAD.(XLSX)  Click here for additional data file
Genes (5): DLX6, CHTF18, CUL1, DTL, TMEM171

Column: pcbi.1005633.s010.xlsx-Table_S8-Unnamed_905
Caption: stage IIIB LUAD in TCGA (Table 1), with 10 sDNBs identified by our method (**S8 Table**)  The genes of sDNB of every sample in stage IIIB for LUAD.(XLSX)  Click here for additional data file
Genes (5): PLK4, RARS1, ARHGAP11A, SLC5A5, USP5

Column: pcbi.1005633.s010.xlsx-Table_S8-Unnamed_907
Caption: stage IIIB LUAD in TCGA (Table 1), with 10 sDNBs identified by our method (**S8 Table**)  The genes of sDNB of every sample in stage IIIB for LUAD.(XLSX)  Click here for additional data file
Genes (5): WFDC2, SLC45A4, ALDOA, TUBB2B, GPR39

Column: pcbi.1005633.s010.xlsx-Table_S8-Unnamed_910
Caption: stage IIIB LUAD in TCGA (Table 1), with 10 sDNBs identified by our method (**S8 Table**)  The genes of sDNB of every sample in stage IIIB for LUAD.(XLSX)  Click here for additional data file
Genes (5): SPAG5, KDM5A, CEP89, MUC5B, CENPA

Column: pcbi.1005633.s010.xlsx-Table_S8-Unnamed_911
Caption: stage IIIB LUAD in TCGA (Table 1), with 10 sDNBs identified by our method (**S8 Table**)  The genes of sDNB of every sample in stage IIIB for LUAD.(XLSX)  Click here for additional data file
Genes (5): SPTBN2, CDC6, CCN4, MYL6B, ADAMTS19

Column: pcbi.1005633.s010.xlsx-Table_S8-Unnamed_913
Caption: stage IIIB LUAD in TCGA (Table 1), with 10 sDNBs identified by our method (**S8 Table**)  The genes of sDNB of every sample in stage IIIB for LUAD.(XLSX)  Click here for additional data file
Genes (5): CDCA7, RBM27, TESMIN, OIP5, SLC20A1

Column: pcbi.1005633.s010.xlsx-Table_S8-Unnamed_917
Caption: stage IIIB LUAD in TCGA (Table 1), with 10 sDNBs identified by our method (**S8 Table**)  The genes of sDNB of every sample in stage IIIB for LUAD.(XLSX)  Click here for additional data file
Genes (5): DBF4B, ENTPD8, FUT9, HDAC2, HELLS

Column: pcbi.1005633.s010.xlsx-Table_S8-Unnamed_918
Caption: stage IIIB LUAD in TCGA (Table 1), with 10 sDNBs identified by our method (**S8 Table**)  The genes of sDNB of every sample in stage IIIB for LUAD.(XLSX)  Click here for additional data file
Genes (5): ADM2, TWIST1, SPAG5, CMBL, FUT3

Column: pcbi.1005633.s010.xlsx-Table_S8-Unnamed_919
Caption: stage IIIB LUAD in TCGA (Table 1), with 10 sDNBs identified by our method (**S8 Table**)  The genes of sDNB of every sample in stage IIIB for LUAD.(XLSX)  Click here for additional data file
Genes (5): CENPF, NR6A1, GCNA, C17orf58, XRCC5

Column: pcbi.1005633.s010.xlsx-Table_S8-Unnamed_921
Caption: stage IIIB LUAD in TCGA (Table 1), with 10 sDNBs identified by our method (**S8 Table**)  The genes of sDNB of every sample in stage IIIB for LUAD.(XLSX)  Click here for additional data file
Genes (5): TFPI2, E2F5, PLD1, FBXO43, SAMD10

Column: pcbi.1005633.s010.xlsx-Table_S8-Unnamed_922
Caption: stage IIIB LUAD in TCGA (Table 1), with 10 sDNBs identified by our method (**S8 Table**)  The genes of sDNB of every sample in stage IIIB for LUAD.(XLSX)  Click here for additional data file
Genes (5): BRCA1, AGAP5, NIPSNAP1, MAP7D2, PADI3

Column: pcbi.1005633.s010.xlsx-Table_S8-Unnamed_924
Caption: stage IIIB LUAD in TCGA (Table 1), with 10 sDNBs identified by our method (**S8 Table**)  The genes of sDNB of every sample in stage IIIB for LUAD.(XLSX)  Click here for additional data file
Genes (5): DDX41, ELOVL3, AP5Z1, PERP, CEP15

Column: pcbi.1005633.s010.xlsx-Table_S8-Unnamed_926
Caption: stage IIIB LUAD in TCGA (Table 1), with 10 sDNBs identified by our method (**S8 Table**)  The genes of sDNB of every sample in stage IIIB for LUAD.(XLSX)  Click here for additional data file
Genes (5): STIL, BCL2L12, DMC1, WDR43, ZBP1

Column: pcbi.1005633.s010.xlsx-Table_S8-Unnamed_927
Caption: stage IIIB LUAD in TCGA (Table 1), with 10 sDNBs identified by our method (**S8 Table**)  The genes of sDNB of every sample in stage IIIB for LUAD.(XLSX)  Click here for additional data file
Genes (5): CHPF, DERL3, ARL9, GOLGA7B, WNK1

Column: pcbi.1005633.s010.xlsx-Table_S8-Unnamed_928
Caption: stage IIIB LUAD in TCGA (Table 1), with 10 sDNBs identified by our method (**S8 Table**)  The genes of sDNB of every sample in stage IIIB for LUAD.(XLSX)  Click here for additional data file
Genes (5): SMOC1, CBY2, FGF11, RTRAF, CENPK

Column: pcbi.1005633.s010.xlsx-Table_S8-Unnamed_929
Caption: stage IIIB LUAD in TCGA (Table 1), with 10 sDNBs identified by our method (**S8 Table**)  The genes of sDNB of every sample in stage IIIB for LUAD.(XLSX)  Click here for additional data file
Genes (5): RAC3, SMPDL3B, MINAR1, CYP2D7, KAT2A

Column: pcbi.1005633.s010.xlsx-Table_S8-Unnamed_930
Caption: stage IIIB LUAD in TCGA (Table 1), with 10 sDNBs identified by our method (**S8 Table**)  The genes of sDNB of every sample in stage IIIB for LUAD.(XLSX)  Click here for additional data file
Genes (5): BEST3, CACYBP, TICRR, GRIK5, RNPS1

Column: pcbi.1005633.s010.xlsx-Table_S8-Unnamed_931
Caption: stage IIIB LUAD in TCGA (Table 1), with 10 sDNBs identified by our method (**S8 Table**)  The genes of sDNB of every sample in stage IIIB for LUAD.(XLSX)  Click here for additional data file
Genes (5): H2BC5, SKA3, GCN1, ETNPPL, TOP6BL

Column: pcbi.1005633.s010.xlsx-Table_S8-Unnamed_933
Caption: stage IIIB LUAD in TCGA (Table 1), with 10 sDNBs identified by our method (**S8 Table**)  The genes of sDNB of every sample in stage IIIB for LUAD.(XLSX)  Click here for additional data file
Genes (5): SLC25A10, NOL10, KIF14, CP, POLR2D

Column: pcbi.1005633.s010.xlsx-Table_S8-Unnamed_935
Caption: stage IIIB LUAD in TCGA (Table 1), with 10 sDNBs identified by our method (**S8 Table**)  The genes of sDNB of every sample in stage IIIB for LUAD.(XLSX)  Click here for additional data file
Genes (5): MDK, ERAL1, TNNI3, PGAM5, DDX56

Column: pcbi.1005633.s010.xlsx-Table_S8-Unnamed_936
Caption: stage IIIB LUAD in TCGA (Table 1), with 10 sDNBs identified by our method (**S8 Table**)  The genes of sDNB of every sample in stage IIIB for LUAD.(XLSX)  Click here for additional data file
Genes (5): MRO, NGEF, HYOU1, CCHCR1, PFDN2
